Paper: PMC8642298
Gene lists read by software from the paper's tables and supplementary files (Rummagene). Names were converted to human gene symbols, whatever the organism studied; row order is not kept.

Column: v1.xml-Table_4-Unnamed_0
Genes (5): BLOC1S3, ETV6, MAPT, MET, OPN1SW
